Paper: PMC2810493
Gene lists read by software from the paper's tables and supplementary files (Rummagene). Names were converted to human gene symbols, whatever the organism studied; row order is not kept.

Column: v1.xml-Table_6-Gene
Genes (12): FOXP3 SUMO4 IL4R PAX4 IL12B IL13 EFHB VDR OAS1 CAPSL IRS1 IL4
